Paper: PMC8162070
Source: Rummagene, which extracts columns of genes from supplementary tables. Genes are given as human symbols even where the study used another organism, and not in the table's order.

Column: SC-011-D0SC04199H-s002.xlsx-WGA-Protein_Name
Genes (29): CD44, TPBG, EGFR, STT3B, ASPH, IGF2R, LAMB3, CDCP1, CEMIP2, PLOD2, SLC44A2, BPNT2, HYOU1, NOMO2, HLA-C, LAMP1, ICAM1, SUN2, DSG2, ST14, NPC1, IGF1R, L1CAM, GRN, ALCAM, EPCAM, TFRC, ERO1A, APMAP

Column: SC-011-D0SC04199H-s002.xlsx-SNA-Protein_Name
Genes (26): IGF1R, CD47, NPC1, SYPL1, QSOX2, IGF2R, PLOD2, ALCAM, CDCP1, CD109, HLA-C, HYOU1, SLC44A2, SUN2, CD276, DPP4, EGFR, LAMP1, CD151, TPBG, ST14, L1CAM, DSG2, TMED9, ASPH, STT3B

Column: SC-011-D0SC04199H-s002.xlsx-AAL-Protein_Name
Genes (23): ERO1A, CD109, IGF2R, ALCAM, HYOU1, ECE1, PLOD1, LMAN2, IGF1R, LAMP2, HLA-C, NPC1, DPP4, PLOD2, GOLM1, TMED9, L1CAM, NPTN, DSG2, EGFR, STT3B, SUN2, NOMO2

Column: SC-011-D0SC04199H-s002.xlsx-PSA-Protein_Name
Genes (14): TFRC, CD109, HLA-C, STT3B, LAMP2, HYOU1, DSG2, ERO1A, PLOD1, NOMO2, ALCAM, APMAP, PLOD2, IGF2R

Column: SC-011-D0SC04199H-s002.xlsx-PHA-E-Protein_Name
Genes (15): PTTG1, TMED9, LAMP2, IGF2R, ADAM9, EPCAM, HLA-C, DPP4, DSG2, NPC1, ASPH, LAMP1, ST14, STT3B, ERO1A

Column: SC-011-D0SC04199H-s006.xlsx-WGA-Protein_Name
Genes (27): PTPRF, CANT1, STT3A, TFRC, IGF2R, NPC1, NOMO2, CD276, NCAM2, MIA3, TMX3, TMED4, ERMP1, EMC1, RPN2, TMTC3, ALCAM, BPNT2, APMAP, PLOD1, PTGFRN, TMED9, ASPH, HYOU1, DSG2, PPT1, FOLH1

Column: SC-011-D0SC04199H-s006.xlsx-SNA-Protein_Name
Genes (12): CANT1, NPC1, NOMO2, FOLH1, EMC1, PON2, IGF2R, GNS, ALCAM, BPNT2, CD276, NCAM2

Column: SC-011-D0SC04199H-s006.xlsx-AAL-Protein_Name
Genes (30): EMC1, PLOD1, TMED4, NPC1, IGF2R, CD276, NCAM2, STT3A, LAMC1, PTPRF, FOLH1, APMAP, ASPH, TMED9, QSOX1, NOMO2, RPN2, PPT1, CANT1, TMEM9, EPCAM, GAA, HYOU1, DSG2, STT3B, ERMP1, TMX3, TFRC, ALCAM, MIA3
